Source: Rummagene, which extracts columns of genes from supplementary tables. Genes are given as human symbols even where the study used another organism, and not in the table's order.

Genes (945): SLAIN1, RERGL, PSIP1, SUPT16H, HERPUD1, CHGB, CALD1, KCNMB4, AMER2, UTRN, GRIA4, CCNE2, S100A16, CCDC80, HEG1, NOSTRIN, ATAD5, HLA-DRB1, KLK6, PDE4DIP, NUCKS1, KIF11, BTG1, CENPK, IFI44L, FCGRT, RAP2A, IL13RA1, PDK4, OXNAD1, ITGA6, CKS2, KLRD1, MAG, PLPPR1, ROBO1, APOD, CREM, BARD1, SLC44A1, SPOCK2, SYTL4, S100A10, PPP1R14A, MAP1B, CDK1, SLC4A4, CPM, ALDOC, ITM2B, GJA1, ATP1A2, HLA-B, MCM3, SRCIN1, TF, CD8B, CLDN11, CD24, BIRC3, H2AZ1, DTNA, MAN2A1, LAMP2, PRC1, ETV1, TXNIP, SLC30A1, TUBB3, TUBB4A, DTYMK, RAMP1, LRRN1, ANK3, KIF20B, TMSB4X, CTSS, STK17A, MEF2C, TMEM144, ESAM, CAV1, DLC1, SLC2A1, LANCL1, HHIP, CILK1, IER5, LIMCH1, PRDX1, PMP22, TBX3, CLIC1, PLP1, ADIPOR2, NRXN1, IQGAP1, H2AX, PCDH17, ZFP36, CLSPN, JCAD, APOC2, CSF1R, PRUNE2, RAC2, MDFIC, SLA, NET1, SRGN, TACC1, GLTP, NR4A2, GFAP, GNG4, PHGDH, RUNX3, VCAN, CCSER2, DUSP1, RGMB, HMGB3, PTPRC, GZMM, CD302, ALCAM, SOX9, ISG15, ATAD2, ZNF704, ITGA1, ADGRL4, TSPYL2, ST18, CNTN2, IFITM2, SYT11, GAP43, FYN, GPR183, JAM3, SNRPB, SOCS1, NRCAM, ABCG2, DEPP1, PGAP1, FGF2, DPYSL2, SYTL3, ID3, OCIAD2, CD8A, CAVIN2, GTSE1, HMGB2, FAM110B, CALM1, PEA15, PON2, ERBB3, STMN4, LMO3, TSC22D1, LSP1, TPT1, MAP2, OSBPL1A, NACAD, SLCO1A2, SOX2, PLEKHB1, NCAN, NDRG1, EZH2, DPYSL5, APOE, SPARCL1, GLUD1, MAFB, C3, TBC1D10C, RAD21, C1orf122, MKI67, HLA-DQA1, FERMT1, IRF1, IER3, PTPRZ1, VWF, SYNJ2, LRIG1, BAALC, PPP2R5C, FAM171B, SH3BGRL3, ADCYAP1R1, TRIM2, HOPX, ZNF331, AGT, SORL1, ABCA2, CENPX, PLAAT3, TNFAIP3, SLC11A1, B2M, DCX, LMTK1, PRR18, MMS22L, LGALS1, CD3D, SPTBN1, WWTR1, RESF1, USP53, IGFBP3, NKX6-2, VIM, IL18, INSM1, EPAS1, GAS7, H3C4, C3AR1, ORC6, CSRP1, SRSF7, IL1B, CRMP1, LTB, BRCA1, TUBA1A, ABCA8, TENT5C, MERTK, PCLAF, LCP1, SHD, RGR, PID1, HSPA2, LSAMP, HNRNPAB, STK17B, MIS18BP1, ESCO2, PBK, HMGN2, AKAP13, E2F1, GPR17, EMB, CH25H, GMFG, C1QB, CACNG4, BOK, MMP16, MYRF, CEBPD, CLEC2B, PLPP3, CAV2, FLT1, COBLL1, ANKS1B, NUSAP1, SPP1, ST6GAL1, PLIN2, BBOX1, MARCKS, KIF3A, APOLD1, RHOU, SYNE2, TMEM204, UBE2S, CAMK2N1, PSMB9, SOX10, FCGR1A, MT-ND4L, AKNA, HES4, SERPINI1, MYH9, RAPGEF5, CST3, MAD2L1, GRIA2, EMP2, RPS3, MYO1B, FAM107A, ITGB1, TREM2, SSPN, NR4A1, IGFBP7, CCL3L1, CA4, NT5DC2, ATP1B2, PLEKHH1, FGFR2, SELENOW, H1-10, IFI6, MS4A7, LEPROTL1, STOM, TMEM97, AREG, CSNK1E, CSRP2, FAM111B, CLEC2D, SLC7A11, NPC2, COLEC12, FEZ1, CYBB, KLRB1, ZFYVE16, TSC22D3, GGT5, HMGB1, RNASEH2B, PTPRB, HCLS1, SLC16A1, SLC7A5, CORO1A, TMPO, GLCCI1, ACAP1, CD3G, ENDOD1, DUSP2, CXCR4, FOLR2, C1QL1, TPM4, DBI, LIMA1, TPX2, CA2, CLMN, ICAM3, SKA2, PTPRD, DEK, VSIR, ARHGAP29, SHTN1, PTN, SKAP1, CASP8, GPR34, ALOX5AP, NEU4, MCM5, GAS1, HMGCS1, MAPT, TC2N, RTN1, ARPC1B, NFKBIA, VSIG4, EPN2, DPP6, RHEB, SLC1A2, MAL, SAT1, GABARAPL2, DNMT1, EFHD1, SORBS2, CXCL8, MAF, GNG11, APLP1, FKBP5, NOVA1, LHFPL6, BEST3, MOBP, TRAF3IP3, SUN2, GZMH, LIFR, RGS5, PRDX2, HAPLN2, NTRK2, TTYH1, RPS29, PDE1C, CKAP2, SGK1, LAPTM5, MT-ND2, SLC24A2, SECISBP2L, TTYH2, HLA-DPB1, PHYHIPL, AHCYL1, NKAIN4, NKG7, SEPTIN7, COXFA4L2, MT2A, BACE1, CNTNAP4, PTMS, CTSB, VWA1, GPR37, FEN1, ITM2A, CBR1, NOTCH3, SMC3, MT1E, NCAPG, TNK2, ELOVL1, ADGRE5, APBB1IP, NFIB, CCL3, HLA-DMA, ZEB1, GOLM1, EDIL3, NUDT1, ICAM2, CHST9, CLU, CREG1, S100B, H2AZ2, GZMA, TESC, SLC12A2, EDNRB, WLS, ESYT2, CDKN3, MTUS1, TPPP, ABAT, TMEM100, PDLIM5, PTGDS, IFNG, LMNB1, ARPP21, IGSF6, C11orf96, MAZ, HLA-E, RASL10A, POU3F2, RPL41, ARL6IP1, SRI, PODXL2, TMSB10, PTTG1, TK1, POLR2F, FRYL, ARHGDIB, ATF3, ATP1B1, TJP1, CD48, RNASE1, TUBB4B, ATP6V0E2, TYROBP, CD96, HIGD1B, RAMP2, LUZP2, CTSC, CHADL, FTL, RGMA, ENHO, SERPINE2, LILRB4, CD52, RHOBTB3, CENPU, IFITM3, NFASC, TMIGD3, CENPM, CXCL16, SCG2, DNAJB1, MSI2, TTC3, CENPH, PCNA, CST7, BGN, GPRC5B, PLCB1, SMOC1, TMEM125, GYPC, HLA-DMB, CD83, TYMS, NCOR2, HIRIP3, HCST, HSPA1A, MT-ATP8, RTN3, ZFP36L2, KCTD12, GSN, GAPDH, TIMP3, FGL2, SPOCK1, SOX4, GOLIM4, SEMA6A, EDN1, CDK18, RNF19A, PXK, MCM7, ITK, TNFAIP8, HLA-DRA, ADIRF, MYBL1, NPTXR, NFIX, CENPF, CD9, GIMAP7, UACA, LCK, FGFBP3, DNAJC9, CLDND1, PLD4, ADCY2, RGS1, OLFM2, HAVCR2, CKB, NTN4, CD84, S100A11, H1-2, OPALIN, HYAL2, CD69, KIF22, MGLL, SEMA3B, SMC2, DUT, FXYD6, TIPARP, CAMK2N2, LRRC8A, IL2RG, LTC4S, CD247, PLPP2, TUBB2B, TUBA4A, NASP, ACAT2, MYL9, PDGFB, LSM4, ZCCHC24, PPP1R15A, WASF2, VAMP8, MARCKSL1, TNIK, SCRG1, KDR, GPR171, KLRK1, OLIG2, ASIC1, BRCA2, PYCARD, PDXK, DHFR, ATP10A, MT-CO3, SMAP2, PLAAT4, CD37, KIF1B, LPCAT2, CTNND2, GLUL, AKAP12, SMC4, AHNAK, PTGER4, LDHB, CYBA, CTSZ, DPYSL3, HLA-DQB1, PFN2, THY1, RASD1, ANLN, LEPR, ID4, COX7A1, CARNS1, CD3E, MT1F, STK4, LEF1, MFSD2A, PCSK1N, PDGFRA, RPS27, SRARP, ECT2, ERMN, MCM4, QDPR, RAB2A, PHPT1, FCER1G, VAMP5, EGFL7, SORT1, MBP, CARHSP1, MLC1, RANBP1, CCND2, TPPP3, OSBPL11, KLF2, CD7, RPS7, TM7SF2, PMP2, MS4A6A, DCN, BCAN, CD74, THRA, OLR1, CADPS, C1QC, MYL12A, IGFBP5, ATP8A1, PIP4K2A, LY86, MBNL2, DOCK9, DBNDD2, ANXA1, PRDM1, MAP7, BHLHE41, TPM1, TMSB15A, PARP8, KANK3, CNP, HLA-C, RRM2, LY6E, KCNN3, IKZF1, ADGRF5, DLL3, CYTIP, EGFR, H3C2, RAB3IP, METRN, NIBAN1, MT1X, ITGB2, MT3, TAGLN2, TNR, RFC4, PMAIP1, DTL, NSD2, HELLS, NMB, TMEM63A, TIMP1, MIDN, CCL4L2, TUBB, H1-3, TFDP2, EFEMP1, NCAM1, RGS10, ARL3, TOP2A, NHERF2, LIME1, BSG, ABLIM1, TMEM132B, UGT8, GCSH, CCL5, LIX1, KLF6, HSPA1B, SOX11, GALNT13, TJP2, P2RY13, TTLL7, SPOCK3, PCDH9, TPM2, SEPTIN4, SPARC, GPM6B, CBX5, IL32, GINS2, CCDC34, BST2, FAM181B, ADGRL3, SLC38A5, CD68, TSC22D4, RGCC, CYP51A1, RAD51AP1, FN1, ARL4A, CD14, UBE2T, S100A6, KNL1, FBXO5, CD320, SCD, ITIH5, SOX6, ATCAY, PCDH7, PKIA, RNASET2, CCN2, XAF1, BEX3, SCIN, HLA-DPA1, PDCD4, CADM2, SELENOP, ABCB1, CSPG5, LGI3, DNER, SOX8, AQP4, TUBA1B, HES6, RTKN2, COL20A1, ID2, SCD5, RND2, SLC2A13, CLEC14A, ISG20, JUNB, SRGAP2, IL17D, RAN, CRYAB, CHEK1, EVI2A, NUPR1, TCF4, NUCB2, REL, CEBPB, CLDN5, MOG, CPE, ITGA4, NR2F1, H3-3A, C1QA, EMP3, CNOT6L, SHC3, RPA3, DSEL, RPL23A, CNN3, C21orf58, SORBS1, BEX1, MEF2A, FDPS, TGM2, UBE2C, PHLDA1, CD44, ZWINT, SLC1A3, TCF12, MSMO1, IL7R, CADM1, IFNGR1, CRIP1, ARL4C, FHL1, ETS1, IFI27, MT1M, PFN1, MTHFD2, RPS15A, CA10, CEMIP2, GZMK, LARP6, RPS18, TIE1, RBP1, STMN1, H4C3, CTSW, SLCO2B1, HEPN1, MUSTN1, PSAT1, SLC3A2, IKZF3, PLLP, HLA-A, LST1, ZNF462, PODXL, SLC39A10, ASPH, A2M, SIRT2, FXYD5, SERINC5, HEPACAM, ACSL6, RFX4, NDRG2, EZR, OLFM1, CDKN1C, BCL11B, ARHGAP21, BUB3, RPL28, FAT3, NECAB1, FAM107B, CAMSAP2, HLF, DCLK2, FYB1, CD27, SEMA5A, GRAMD2B, NFIA, ZBTB20, MYLK, PEX5L, ASPM, OLIG1, SLC2A3, OTULINL, TMEM158, CYFIP1, RTN4, CAPN3, ALDH7A1, BIRC5, MT-CO1, TMEM106C, RRM1, CNDP1, SLC48A1, CD2, SLC1A1, PPFIBP1, CERCAM, GPM6A, HMMR, TMEM47, APOC1, HES1, AIF1, CCL4, GJB1, HLA-F, SCG3, BTNL9, ENPP2, S100A4, TCEAL2, TAMALIN, THSD7A, CKS1B, PTPN22, PGRMC1, PLXDC2, PAQR8
Column: 13578_2024_1218_MOESM8_ESM.xlsx-Table_S1-TABLE_S1_Marker_genes_for_the_seven_major_clusters_from_the_two_low-grade_patients_Related_to_Fig_1

Genes (1442): SFPQ, RUNX3, SEMA3C, GLTP, HNRNPA2B1, RFC4, BCAM, GZMK, PLAAT1, CA10, GTF2I, STK17B, ACTR3, FAT3, NUF2, NTRK3, PPP1R15A, SLC15A2, PRRG1, SLC5A11, PLEK, IL17D, TNFRSF1B, TPT1, RANBP2, ID4, CCN2, SEPTIN4, RBP1, ABAT, SOX9, RGS10, CTNND2, GYPC, DDX17, FAM111B, RPL37A, FANCB, SOX11, CACNG4, CALM1, FBXO5, MAP1B, HAVCR2, CCSER2, MT-ATP6, CPE, SLC8A1, VWF, FTH1, RGMA, GALNT13, NDRG1, LY86, P2RY13, RERGL, SHC3, CLASP2, RAC2, BST2, ADCY2, PEA15, RACGAP1, CEBPD, FGF2, CADM2, BBOX1, RGS5, UBE2T, RNASET2, RRM1, LIX1, MYRF, MTUS1, PTPN12, APOBEC3G, SAT1, FUS, CDC42EP1, RPL13, TIMM50, FYN, RPL7A, RPS11, CD99, MMS22L, ARHGAP31, RBP7, ATP1B1, KLF2, DTL, RPL11, TMEM132B, WDHD1, LIG1, FJX1, TRIM59, SCN8A, EPAS1, HDDC3, SEC14L5, SSPN, BRINP1, SLC22A15, CD247, ACVRL1, CDKN1C, AHNAK, OPALIN, NCAPG2, CDH5, PDGFB, RASIP1, ADAP2, KIF15, RAC3, SOX8, SRGAP3, ELOVL1, NCAPG, THRA, C6orf62, HES6, ZNF580, MMP16, SLCO2B1, PLLP, CCL3, HLA-DMB, BARD1, SH3BGRL3, RPS2, PIK3R1, IER3, METRN, GNG5, HES4, DSCAM, ENDOD1, LDB3, OLIG1, RNASE1, MOG, IDI1, PCLAF, MARCKSL1, PTN, CHD9, CAVIN1, MAD2L2, IL13RA1, MDK, CNPY3, TTYH2, VSIR, NFIA, USP3, NECAB1, ZGRF1, FYB1, ABLIM1, IER5, RPS8, CMTM5, SCG3, CDKN3, GAL3ST1, ANKRD46, RASD1, TMSB4X, HMMR, MACF1, SLC52A3, PHB2, SORBS2, CNTN2, IPO13, HLA-DQA1, SMC2, SRSF7, SECISBP2L, ABCA2, CAPG, ADGRE5, CDCA5, SH3TC2, EBF1, MFSD2A, RCSD1, CRIP2, ENHO, FANCG, PRP4K, STAT4, PRR18, DMD, CCL3L1, INSIG1, CD74, CD14, TBXAS1, SELPLG, ITGA2, CLEC2D, MEF2C, PRC1, RHOBTB3, SERPINE2, BBC3, RPL41, VCAN, MCM2, SOX18, ARGLU1, E2F1, RPL5, SORL1, NOVA1, RMI2, APCDD1, CAPN3, TNFAIP3, MAP7, SP100, S100A6, SLC25A17, HEPN1, BRCA2, LMNB1, WDR76, ATAT1, FOS, CXCR4, NLRP3, HIGD1B, PLPP3, ZFP36, C1QC, SEPTIN7, GPNMB, TNR, MT1X, GJC2, SERPINB6, SEMA5A, ITK, TNRC6B, CST7, TMEM88, SLC22A17, HIP1R, COX7A1, SPAG5, RPS29, BCAR1, DDAH1, TM7SF2, RPS15A, GADD45G, OLIG2, UNC80, APOLD1, TGFBR2, TCF19, MYLK, LRP1B, S1PR5, RAB27A, GPR17, JCAD, AGT, ADORA3, NDRG2, BCAN, SOD2, TARBP1, S1PR4, ROBO1, AIF1, ESCO2, CHD7, GJA1, TREM2, SHD, GLUL, MXD4, CDC7, ZMYM4, KANSL1, PLEKHG1, MT2A, NFIB, S100B, HLA-DPB1, PSMG4, CLU, LUC7L3, SLC6A1, SLC2A3, PARP8, LPAR1, MCM6, CARNS1, EGFL8, DEPP1, KLF6, CSF3R, GAP43, CNN3, GZMA, ZNF536, ZNF331, SEZ6L, FANCD2, LDLRAD3, TFDP2, TIE1, NIBAN1, ADIRF, TMEFF2, BACE1, RFX7, LRIG2, ATCAY, MYCN, HCLS1, C11orf96, CST3, NFASC, HLA-B, RAB2A, SETX, RESF1, HCST, SLA, TRIM2, HSPA2, SRCIN1, RPS3, SYNM, RPLP0, DNAH17, AP2A2, ARPC3, PTMS, DIO2, MT-CO3, ICAM3, MYL9, DUSP2, POGZ, FGF1, LPCAT2, CDCA4, NRXN1, NPC2, ANKRD11, ELOVL7, CD69, PCNA, NIP7, IER5L, PTCH1, SUGP2, LGALS9, MNS1, DSN1, SLC39A8, SOX6, ITM2A, BCL11B, ACAP3, KLRD1, LAMP2, CENPN, C1QA, CEP152, B3GAT2, DOCK9, TMSB15A, HEY1, GOLM1, PTGER4, NTRK2, THSD7A, A2M, PAPSS2, APOE, TMEM97, CENPK, CALCRL, GABARAPL2, CYBA, FCGRT, FXYD6, SUN2, HSPA1A, HSPH1, CACNA1A, RPL24, NEU4, SPAG9, FAM107B, RAD51AP1, REST, E2F3, SELENOP, IFITM1, TRIL, FOSB, TCN2, ATM, ST8SIA6, RTKN2, AATF, PCDH17, GADD45B, PRR5L, RPL36A, SRARP, EEF1G, DEGS2, BAG3, HLF, CRYBG1, EIF2S3, TNFRSF21, TM4SF18, PGP, SCRG1, CD46, NACAD, AAK1, SLC12A2, RAPGEF4, ARAP2, FNBP1L, SLC44A1, NTN4, ADCYAP1R1, CNDP1, SSBP3, CLDN5, MAGEH1, PID1, TACC3, MLC1, CDK18, MAL, MDFI, C1orf122, ARRDC3, CNTN1, MOBP, FRY, TGS1, SLC2A5, SIRT2, HMGB1, FOLR2, QDPR, NUSAP1, ESAM, MECOM, MYBL1, ASCL1, GALNT6, MAFB, OGFRL1, SLITRK5, MAPT, CENPM, LDHB, DLL3, CTSD, PTPRD, CFH, COL20A1, PSMB9, NR4A2, SF3B3, ZNF428, ECE1, H2AZ1, HLA-A, SLAIN1, UBE2C, FGFBP3, PLEKHB1, NPIPB5, RACK1, CSRP1, ELAVL4, CTSB, DHFR, ENPP2, TRIO, KANK3, SAP30BP, TMEM106C, HIF3A, ANKS1B, PTTG1, NDN, AKAP12, TSTD1, LST1, SOX10, PLEKHH1, CD52, RBM5, IFNG, AKAP13, ARPP21, DCN, NINJ2, AGO3, SEC11A, ARPC1B, SLC48A1, KANK1, RPS15, ZFTRAF1, GRIA4, APBB1IP, NHERF2, NFIX, CPVL, CX3CR1, SMOC1, EGFL7, SYTL4, ASAH1, EXOSC6, SS18, C3AR1, ITGB2, LSAMP, TBX3, GPR146, DYNC2I2, PKN2, TGM2, TEX9, RGS1, CAV1, TRAF3IP3, PLPP2, DST, CH25H, LAMB2, KNTC1, CTSO, CENPU, MED13L, CRYAB, RCAN3, HDHD2, SLC38A5, ACYP1, TRA2B, TTC3, ATP6V0E2, LGI3, SLC1A3, HLA-DRA, IL1R1, KIF13A, SLC11A1, KAT6B, BRINP2, LEPR, CCDC88A, MCL1, FAM181B, FNDC3A, RPL3, IGFBP3, PTGDS, KCND2, CILK1, SOD1, TGOLN2, GAS7, CD53, FCGR3A, PDE1A, H3C2, LSR, EDN3, EFEMP1, CD8A, CD2, FIBIN, ZNF367, ZNF292, CYYR1, IL2RG, GGT5, SETD5, MND1, KCNMB4, ABCA8, NR4A1, N4BP2L2, FOXM1, NUPR1, HOPX, NOTCH3, LANCL1, ECM1, DIRAS2, MT1E, GPRC5B, INSM1, TXNIP, UACA, STMN4, ZMAT1, PCDH7, CHEK1, MAD2L1, KLHL4, MDM2, SHTN1, NCAPH, CENPH, CA4, LMTK1, CCNL1, HEPACAM, NKX6-2, HLA-C, SLC1A1, GRIK3, PLP1, NET1, CD302, MARCKS, ITM2B, MKI67, IL7R, ROCK1, ANLN, SPOCK3, THY1, MXD3, C10orf90, PRUNE2, ALCAM, ALOX5AP, OTUD1, KLRC2, LYPD1, B4GALNT4, MCM4, PPIC, CD34, HLA-F, CCDC15, ICAM2, ADGRL2, KLF4, RPS27L, TIA1, ORC6, RPS5, ROBO4, ANK3, CDC37, SLCO1A2, OCIAD2, NKTR, LHFPL3, UTRN, RPL23A, BHLHE41, ITGAX, RNF19A, TPPP, CBX5, HHATL, CKB, FBXO42, CPM, NRGN, PTPN7, TAGLN2, TUBA4A, CDYL, TCF4, PODXL, ENPP6, ATAD5, PHYHIPL, RPLP2, CD48, DSEL, GMNN, RFX4, MORN2, TMEM151A, ASIC4, REXO5, MAP6D1, MT-ND5, GPM6B, CCDC80, SIGLEC10, DAB2, TYROBP, UST, PDGFRA, PCDH15, ATP1B2, CCNE2, HNRNPU, GPATCH2L, XRCC2, CEP83, CD84, MAF, NRCAM, ASPM, CRB1, SORBS1, IKZF3, UGT8, BRIP1, DPYSL5, AREG, FDPS, MASTL, ZCCHC24, CKAP2L, EMP2, LRRN1, FUBP1, GCSH, DCLK2, SLC13A3, DIAPH3, SOCS1, PDGFC, PHLDA1, PHGDH, CCND2, TUBB3, AK5, MGST2, TNK2, BAALC, TARDBP, CASK, EGR3, CD44, POLR2J3, PELI1, TMEM235, HIP1, GIMAP4, RPS9, TMTC2, DDX3X, RASGRF1, RAB27B, RTN4, CLEC14A, IFRD1, SCG5, PODXL2, GTSE1, ELL2, OLFM2, CSNK1E, CAPZB, GMFG, CSMD1, CEBPB, ATP6AP2, PLSCR4, NCAN, DMRT2, FLNB, ATP13A4, EDN1, CYB5R2, RPL35A, EFHD1, SEMA3B, COL11A1, VWA1, NMB, LIME1, TUBB4A, GRIA2, FANCI, GJB1, IL18, CD9, ARHGAP9, FRYL, PFN2, CCL4, HERPUD1, PTPRB, CFLAR, GRIK2, MSMO1, VAMP8, CHCHD2, CAVIN2, KDR, RPL4, PCDH9, HAPLN2, TTLL7, ASF1B, PIP4K2A, SLC2A1, BEX3, PAQR8, DTNA, BCL2A1, FGF12, CASP8, ARHGAP35, ST18, NFKBIZ, SLCO3A1, LARP6, KIF4A, CSRP2, WLS, TIMP3, MYCT1, CEMIP2, EIF4G3, ACAP1, EGFR, UNC93B1, RIPOR2, VIM, TAMALIN, PPP1R10, MBP, PTPRC, HMGB2, SCD, GIMAP7, IQGAP2, PBK, POU3F3, RTN1, OAZ1, GLCCI1, HMGCR, ATP1A2, SYNJ2, MYO1D, CLDND1, MS4A7, APLP1, COLEC12, TTC14, TNFAIP8, SGO2, GAPDH, ELMO1, ARHGDIB, CDK12, GLG1, PGRMC1, RTN3, CENPF, CD3D, MAP2, ZBTB20, HEG1, TK1, CREBRF, SLC4A4, CLEC2B, ERMN, ARL3, PNISR, HLA-DQB1, LHFPL6, ZNF827, ZNF117, BTNL9, ZWINT, BEST3, IQGAP1, ZFYVE16, MYT1L, TAGLN3, SEMA6A, ATF3, PDK4, CD3E, SPOCK2, FTL, SCD5, H2AC6, PCSK1N, TUBA1A, FPR1, PDE1C, CYP51A1, ATAD2, ARHGAP21, EMP3, FERMT1, MARCHF8, TPM1, RPS12, RASL10A, NDUFS5, C5AR1, IFITM3, NKAIN4, PXK, RAB31, LRRC4C, IGFBP7, IFI30, STOX1, PRIM1, ITGAL, IGFBPL1, FAM110B, LTB, SKA3, MYCL, CSF2RA, PTGS2, RAB33A, RPL28, CENPP, SGK1, WWTR1, NKAIN2, C1QL1, HHIP, DNAJC9, RPL6, DPYSL3, MAP1A, GPR183, PSMC3IP, RPS27, SALL3, ASIC1, ARFGAP3, NDC80, ENG, ZFAND5, CGNL1, SLC24A2, IL32, CSMD3, MKLN1, CYFIP1, NFKBID, MT3, FLNC, S100A11, SMC4, TNFRSF10B, CD8B, PLP2, ARHGEF26, TCEAL2, HIPK2, ZBTB16, PLXDC2, ANXA1, DGKE, TP53TG5, TSPYL2, EVI2A, PTPRS, MIDN, LRP2, EPN2, COPA, SOX4, TSC22D1, TIMELESS, ADIPOR2, CCL4L2, CLSTN3, LILRB4, TMEM144, PIR, LHX1, SMG1, UCP2, YBX1, TTYH1, PCSK7, TJP2, GINS4, AQP4, SKP1, WASF1, MT1F, PTPN22, ELOVL5, HLA-DMA, RPA3, OSBPL1A, RPS21, CYBB, LHFPL2, NFKBIA, BLM, ADGRL3, FEZ1, PAXBP1, ADGRL4, ZNF462, RPL39, PMP22, BCR, CSF1R, CDCA7, DBNDD2, IFNGR1, KDM1A, GPR34, MCM7, CHGB, SPG7, MSI2, SLC2A13, TRIM22, DLC1, PLIN2, C3, CTSS, ITGA4, CORO1A, GRM3, DIPK2B, FMNL3, CA2, CD96, REL, TSPAN12, KLRK1, CYTIP, CAMSAP2, CTCF, SRI, POPDC3, LSP1, SERF2, HLA-DPA1, GLIPR1, MAGED1, RHOH, DPP6, KCNN3, KLRB1, PLCB1, CTSZ, RAPGEF5, MAN2A1, FXR2, ZNF207, PYCARD, ATP10A, ABCG2, HMGCS1, FLT1, NXPH1, PLAAT4, RPS18, CD3G, CENPW, CACNA2D1, EDIL3, WASF2, RGMB, TMEM47, COX11, MT1M, SLC1A2, PPP1R14A, RHOU, CLEC7A, SMIM3, GFAP, CDC42EP4, TPPP3, SOX5, MS4A6A, P2RY12, TMEM204, BIRC3, SLC7A11, SNTG1, COL9A3, SINHCAF, ETV1, TMEM158, GPM6A, CENPO, ALDOC, SELENOW, MERTK, C21orf58, PLAC9, MIF, CD83, FAM107A, LIFR, RAP2A, BRCA1, MYO1B, NR2F1, STMN1, CREG1, RPL18, MCM8, MCM3, FKBP5, ETS1, CLMN, GZMM, H4C5, PCSK6, SGO1, TOP2A, GINS1, FAM13C, SCN3A, TYMS, CNTNAP4, EPHB1, PALMD, FADS1, TUBB2B, PIMREG, FOXC1, SDHAF2, GRB2, RAB3IP, CAMK2N1, CAV2, TPX2, STARD8, EMB, KLK6, SRGN, RPL30, AFDN, GAS2L1, TRIM24, MDFIC, STK4, WEE1, LAPTM5, CD24, GNG11, PIEZO2, TSC22D4, MEF2A, EDNRB, ATP10B, TC2N, RAMP1, ABCB1, SYTL3, EZH2, B2M, JUNB, BOK, TMEM41B, ACAT2, PLK4, TRIB2, BGN, S100A10, IER2, FCGR2A, ADGRF5, SNX22, DPYSL2, SGK2, HLA-DRB1, GALNT15, SPATA6, SKAP1, KIF3A, RASGRF2, PCDHGB7, SULF2, UBN2, OTULINL, CDT1, SCN1A, ANGPTL2, CSPG5, RFC3, OTUD7A, TGFB1, RSRP1, AMER2, SPARCL1, LIMCH1, BEX1, COBLL1, CBR1, CNP, FKBP11, FAXDC2, MAG, PON2, CD27, C1QB, GRAMD2B, KDM6B, HLA-E, WSB1, DBI, IL1B, JUN, IFI27, NR2F2, ISG20, IGSF6, MBNL2, KCTD12, CLIC1, TBC1D10C, TPM2, CPEB1, NOP56, FSTL1, MNDA, NIPAL3, MT-ND2, MEGF10, PLD4, ERBB4, PDLIM5, CD37, GGH, FGL2, C12orf57, CD68, POLR2F, ITGA1, ASPA, APOD, ARHGAP23, VMA21, OLR1, S100A16, TMC7, PRF1, CTSC, TMEM100, SESN3, SOX2, RGR, ANKRD36C, DGKG, ERCC8, KNL1, HSPA1B, TSPO, NKAP, SUB1, EMCN, ECT2, TMEM63A, CDC6, BTG1, BUB1, GPIHBP1, FGFR2, FEN1, PHF19, NALF1, DIP2A, AHCYL1, CDH19, CLSPN, ADAM28, RPL14, S100A4, SYT11, ST6GAL1, TENT5C, HELLS, MT-ND1, MAPK10, VSIG4, JAM3, ZFP36L2, ZEB1, COL4A5, SMAP2, LCK, FCMR, ADAMTS4, PYHIN1, DUSP1, TSC22D3, PLPPR1, CACNA1C, RPS10, LUZP2, NKG7, PTPRZ1, CDC45, SH2D1A, CDKN2A, CERCAM, GZMH, GRIA3, CDK1, DNER, CPOX, MCM10, ARL4A, CCDC34, LIMA1, CRIP1, NTM, NOSTRIN, PMP2, NCAM1, GPR37, SORT1, EXO1, KIF21A, PRMT2, UNC5C, GPR62, UPF3A, AMOTL2, CD7, ITIH5, TCF12, USP53, TMSB10, TMIGD3, SPP1, GINS2, CHST9, OXNAD1, CTSW, NCKAP1, SPARC, SLC7A5, RPS19, IRF2BP2, NOP2, FCER1G, TMEM125, ARHGAP29, GALNT9, CHAF1A, RPL26, SERINC5, PHACTR1, RRM2, FOLH1, P2RX7, IGFBP5, CCL5, PHPT1, GSN, APOC1, PLAAT3, MT-ND4L, NKD1, PSAT1, TRIM9, NCOR2, ATP8A1, SSTR1, KIF11, SMTN, DCX, AKAP9, PSAP, CADM1, MUSTN1, PKD1, SEZ6L2, BCAS1, TF, LEF1, COXFA4L2, FANCA, GABBR1, BIRC5, GPR171, SERPINB9, JADE1, FASN, POC1A, PMAIP1, RND2, SRGAP2, APOC2, MYL12A, BPTF, LCP1, LRIG1, ERBB3, LTC4S, ARHGAP5, RPLP1, CHADL, ZNF148, LGALS1, ZBED4, PRDX2, FN1, PKMYT1, MIS18BP1, SCIN, FCGR1A, MCM5, SQLE, PTH1R, TOX3, QKI, CLDN11, PEX5L, SERPINI1, RPS7, GCC2, SPOCK1, LRRC8A
Column: 13578_2024_1218_MOESM8_ESM.xlsx-Table_S3-TABLE_S3_Marker_genes_for_the_13_cluster_from_the_low_grade_patients_Related_to_Fig_2

Genes (404): CTTNBP2, PDIA6, HBB, SRGAP2C, FNDC3B, CCNL1, APOC1, LRRFIP1, BNIP3, TRIB1, AP1S2, TCOF1, TXNIP, GPNMB, ITPR2, HEXA, RGS16, CCL3L1, NAMPT, SPATA13, CFD, C12orf57, BCL2A1, NR4A3, S100A6, CD163, TREM1, PSAP, SDC3, DUSP2, HLA-DRB1, HSP90B1, C12orf75, TMEM123, ALCAM, GUK1, PKIB, SCIN, NLRP3, ZFP36, SNX10, GAPDH, CD52, HLA-DQA2, P4HA1, MT1X, BCAT1, EGR1, FOSL2, SCARB2, AHR, TNF, TMT1A, REL, CTSS, ABCA1, TAGLN2, PMP22, AZI2, AHNAK, TCEAL9, TRPS1, LMNA, FBP1, GPR82, SKIL, PLP2, CCL4L2, ARLN, DSE, CDKN1A, SPTLC2, FPR3, VAMP5, IRS2, MFSD1, MIF, OLR1, FAM133B, GADD45B, CLU, LGALS3BP, MS4A6A, NRP1, CXCL8, TSC22D3, CTSC, RHOB, TMEM156, MARCHF1, CD74, BLVRB, RGS1, CLEC5A, FAM107B, IL6ST, S100A4, FLNA, B3GNT5, EGR2, HLA-DPA1, TALDO1, CTSL, ATP13A3, MYO5A, GSTO1, NPC2, SORL1, CLEC2B, P2RY12, SLC16A10, RALA, DDX5, MRC1, EMP3, NAV3, ELOB, SRSF7, LITAF, COXFA4L3, PLK3, PGD, TMEM176B, APOE, ARGLU1, PTPRZ1, MMP14, PLAUR, EGR3, WDR74, SIGLEC8, FCHO2, NUPR1, LGMN, FN1, CSF2RA, PADI2, SELENOP, CEBPB, IER2, SHTN1, JUNB, VIM, MPEG1, FTL, STAB1, CEBPD, TMEM176A, MT2A, IL1B, RAP2B, GSTM3, PLD3, FCGR2B, IFNGR1, ID2, UTRN, FCGR2A, RIN2, JUND, LAPTM5, BTG2, CELF2, GLUL, HK2, CADM1, PDGFB, CD93, RAB31, SRSF5, CD55, TMSB10, HLA-DPB1, ANXA2, BTG1, ANKH, ADAM28, GPRIN3, JUN, CTSB, PDE3B, VAMP8, IDH1, APOC2, AREG, ARL4C, CNIH4, MGAT4A, NCF2, PLTP, SOCS6, VEGFA, GAPT, MAP1LC3B, CSTA, FAM162A, APMAP, ANXA1, CD69, SRGAP2, OLFML3, ERO1A, CD68, ARHGAP24, ADGRG1, HSPA6, ST6GAL1, MIS18BP1, SLC31A2, LDHA, MXI1, RBM39, TNFSF13, OTUD1, TMEM119, TPI1, VCAN, PPP1R15A, NR4A1, HLA-DRA, EPB41L2, UPP1, CST3, FRMD4A, G0S2, TIMP1, FUCA1, NCF1, ADM, FXYD5, RNASE6, PKM, C1QA, MEF2C, RGCC, METRNL, HLA-DQA1, IFITM3, GRN, TIMP2, TMEM107, MS4A4A, PGAM1, AP2S1, DUSP1, AGFG1, HSPA1B, APLP2, SPRY1, USP53, LGALS3, MAN2B1, S100A8, TGFBI, ZFHX3, TUBA1A, CALM3, PLD4, TNFAIP8, TXN, PGK1, CSGALNACT2, SAMHD1, S100A9, SDCBP, CD44, DYNLL1, CLTC, HMOX1, HLA-A, CCL3, IFI30, FGL2, TTYH3, LYZ, SOD2, FCGR3A, MS4A7, CD14, NDRG1, CYBB, CALR, ARHGAP18, TLN2, PLXNC1, IQGAP1, BIN1, EPB41L3, GPI, TSC22D2, RB1, CYFIP1, NR4A2, MEF2A, C1QB, EMB, PPT1, S100A10, KDM6B, YME1L1, BHLHE41, PLIN2, CX3CR1, KLF6, LCP1, ARPC5, MSR1, F13A1, ITGA4, CD83, FOS, S100A11, AKR1B1, FCGBP, TPM4, MCL1, NFKBIA, PTN, SMAP2, FNBP1, ANXA5, TPP1, SERF2, CD9, SERPINE1, RHBDF2, DPYD, PHLDA1, GNG10, SCD, APBB1IP, LY96, RAB13, POLR2L, CRIP1, MYL6, CCNH, CTSZ, LGALS1, SLC40A1, TYMP, RNASE1, ACTN1, HSPA5, GLDN, PPDPF, SSR4, HLA-DQB1, SLC2A5, GNS, LSP1, GPR183, FOSB, RPLP0, ZFP36L2, ATF5, CCL4, CANX, LPCAT2, SPP1, CLIC1, HSPA1A, FTH1, ASPH, DBI, SLC1A3, NFKBID, TNFSF13B, C1orf162, SLC2A3, CSF3R, SH3BGRL3, RPS27L, PPIB, SNX6, EIF4EBP1, MT3, P4HB, BNIP3L, ITGAX, DAB2, PDK4, SEC61G, CH25H, TMIGD3, IQGAP2, ENO1, SLC16A3, TRA2B, ANKRD44, CSTB, VSIG4, SGK1, PPP1R14B, SELPLG, RNASET2, P2RY13, SRGAP2B, FABP5, SLC25A37, TUBA1C, CTSD, KLF2, PLXND1
Column: 13578_2024_1218_MOESM8_ESM.xlsx-Table_S4-TABLE_S4_Marker_genes_for_each_TAM_cluster_and_lymphocyte_cluster_from_the_17_glioma_patients_Related_to_Fig_4

Genes (757): ATAD2, CYTH4, H2AC13, RPL24, RAD51AP1, LY9, UBE2J1, SMIM14, KIF15, BCL2L11, BTK, GMFG, SLC44A1, RPS10, GSTP1, MKI67, LMNB1, PDIA6, GIMAP7, SMC2, DHFR, WIPF1, H2AC11, RNF213, TMEM154, CKS1B, GUK1, SRP14, FXYD5, PTPRZ1, HM13, H1-5, CCPG1, PLAAT4, RPL31, COX6C, DERL3, DRAM2, KDELR2, RPL36, MT3, RPS2, IL33R, KIT, TPSAB1, ALDH1A1, RPL15, MAP1B, KIF14, RPL13A, SELENOK, STK17B, RRM1, ATP6V1F, SYVN1, KIFC1, AHR, HIGD2A, RGS2, YWHAE, SEC14L1, SNRPD2, ARMH1, AREG, CHEK1, FAU, TRAM1, NDST2, BRCA2, SRSF7, FOXP1, SRPRB, IRAK3, BLNK, B2M, STXBP5, IL32, RHEX, HSPA13, ALOX5, CENPW, ANKRD28, TP53BP1, MT1X, SSR3, MANEA, KLRB1, RPS12, NUDT1, POLQ, CCNB1, ITM2C, CD96, GBP5, TXNIP, AURKA, CCNA2, DST, EHMT1, SPCS2, RPS15, STX3, MT-ND3, H1-2, HELLS, MEF2B, CTSB, SLC45A3, PYHIN1, SPC25, RPL5, CDKN3, RPL41, PIP4K2A, TPD52, MGAT5, NSMCE1, SNX2, CDK14, LCP1, SPAG4, JCHAIN, CTSD, CD247, H2AC14, PMP2, PTTG1, POU2F2, TNIK, NUGGC, CD3D, PRDX4, IKZF1, PTN, PTPRC, HMGB1, DUSP6, SDC1, DLGAP5, CPNE5, GNPTAB, VPREB3, RPL39, MCM4, TSC22D3, GCSAML, SPATS2, TTI1, CEP55, MANF, RHOBTB3, IFITM2, PIK3IP1, MZB1, CREB3L2, STX7, DUSP2, TMT1A, JAK1, HLA-DRA, CKS2, POU2AF1, BASP1, PTPN22, ATAD5, DIAPH3, DNAJB9, PCLAF, STMN1, RPL29, SLC18A2, UQCRQ, FNDC3A, RPL23A, SEC24A, TRAF3IP3, H2AC19, MS4A1, KCNN3, SWAP70, CD99, TUBA1A, PIM2, TTK, MIS18A, LIG1, RPS27, RPSA, APOE, DENND11, MYL12B, CYTIP, GZMH, AIM2, NDUFB2, SMIM1, CD79B, FCRL5, SYNE2, GAPDH, METRN, PBK, EIF3I, PRKX, HSBP1, RPS14, HLA-B, CRELD2, PDCD4, RUNX3, S100B, PTGS2, BIRC5, ST6GAL1, TIMP1, EDEM1, PHACTR1, HLA-DPB1, TP53INP1, DDX24, COBLL1, BRCA1, IL2RG, ERLEC1, RPL39L, ALAS1, UBA52, TMEM258, BCL11B, AP2S1, TXNDC5, CLEC2D, MYDGF, CIP2A, IRF8, CENPA, NSD2, SNRPE, UQCR11, MAD2L1, TRAM2, TMA7, CYBB, ARHGAP11A, NCAPD2, PGM3, KIF23, ATP6V0A2, ANXA1, CEMIP2, RPL18A, RPS15A, FABP5, SEC61A1, FEN1, MT2A, ARHGAP24, TLE1, HMGB3, PTMA, CCND2, RPS5, BUB1B, HLA-DQA1, TPST2, CLCN3, HPGD, SELENOW, CCR7, ELOB, TENT5C, IKZF3, ETS1, ASF1B, KCNK6, SLAMF7, RPS28, NCAPD3, TDRD3, HLA-F, ZWINT, ATP5MK, HLA-DRB1, RPL26, SELENOM, RPS18, MBOAT7, FBXW7, NCAPG, LCK, RORA, MXD3, MAOB, LY96, ADA2, KIF2C, H2AX, SMC4, BLK, BIRC3, CD82, RPL17, CKAP2L, MICOS10, HSPB1, LEPROTL1, PCNA, NKG7, VWA5A, FKBP11, RPL14, ESCO2, HIPK2, SAMSN1, PPP1CB, ASPM, RPL10A, CDCA8, RPL11, PDIA4, XBP1, RPLP2, PPP2R5C, BTG1, NCAPG2, JUND, KIF22, RPL13, OST4, BANK1, NDUFB3, CD44, FBXO5, CIAO2B, ASAH1, RPS26, ARF4, MEF2C, SEL1L3, CNRIP1, GTSE1, SHCBP1, ATP8B4, AAK1, DNAJC9, CLIC4, CD55, TK1, CTSH, CD3E, MYH9, SEM1, COX5B, FTH1, PRR11, NDUFAF6, KIF20B, OSTC, HOPX, RPL23, RAB30, GAB1, RPL8, RPL32, ARL4C, RPS27A, CELF2, BEX4, ADAM28, POLR2I, SAMD3, LYL1, CD59, RPL7, NDC80, CLPTM1L, SEL1L, IFT57, RRBP1, IGFBP2, WDR76, LARP1B, GLUL, STAT4, SLC2A3, H4C8, GNG2, ADGRE2, TXNDC11, RPL9, IL18, RPS23, IL17RB, MS4A2, SPIB, EEF1B2, CD38, CST3, SCIMP, TNFRSF17, ITM2A, STARD5, CENPK, RPL3, TNFRSF13C, ITGB3BP, RPS7, CLEC2B, ALG5, CAVIN1, RGS13, S100A10, CPEB4, RPS24, CENPF, TUBA1B, PIK3R1, RPS8, P4HB, ISG20, PECAM1, APOC1, RPS17, TSEN54, RPN2, NDFIP2, HSP90AB1, LAPTM5, CCDC34, RACGAP1, RPS21, CEP128, SPOCK2, GZMM, SH2D1A, NME2, ZEB2, SYNE1, H2BC9, ALOX5AP, LPCAT2, BCL11A, TMEM176B, CD2, CD9, N4BP2L2, BAZ2B, ATP5PO, LRR1, KIF4A, JSRP1, TPX2, RPL35, CENPE, CALM1, CD69, LUC7L3, CPA3, TUBB, ITGA4, DAPP1, SLC26A2, HDC, PARP15, HCST, GZMA, CRIP1, CCDC50, ARHGEF6, ATP5F1E, FAR1, NCOR2, RASSF6, HSD17B10, ITK, TMEM106C, SEC61G, RPL19, KNL1, CXCR4, SELENOS, SEPTIN2, NUF2, BHLHE40, PDK1, CLSPN, RPS29, HLA-A, ACSL4, PBX1, CD63, SYTL3, DNAJC3, GPX4, ACAP1, S100A4, LAT2, MT-CO3, AHNAK, CCL5, RPS4Y1, QPRT, CENPN, SLC11A2, GNAQ, PTGS1, EEF1A1, PSMB9, H3C7, RAP1B, H2AC16, SSR4, EFCAB14, CDCA4, CDC42SE2, CEBPD, RPL27, CD37, FER, EMB, IL18R1, IER5, CENPM, HJURP, STK4, SELENOH, SEC61B, RNF19A, BMP2K, TPSB2, PTMS, CHCHD2, PHF19, CKAP4, GAS6, SPECC1, TACC3, RNF130, CST7, UBE2T, CD79A, COX7B, HSPA5, TCF4, SERP1, EPAS1, RPN1, PLPP5, H3C8, AP2M1, CNOT6L, C1orf162, RIPOR2, LAT, SIL1, HLA-DPA1, CBLB, GZMK, RPL6, RPL28, EBF1, MBNL1, OXNAD1, UBE2C, RPL12, YWHAZ, RPL36AL, CDKN1A, PFN1, LTC4S, FCER1G, FCHSD2, GPM6B, SDF2L1, CLU, RPL38, TSC22D1, CD7, EZH2, RAC2, H2AC12, HLA-DQB1, ECT2, PRDM2, NUCB2, CEP152, FNDC3B, ATP2B1, COXFA4, RPL27A, CCNB2, RPL22, SPCS3, TC2N, SMAP2, LMAN1, CCSER2, VIM, RALGPS2, PPP1R14B, CD8A, CDK15, RPL35A, MARCHF1, RFC3, RPS13, RPL18, HPGDS, RPS11, PRC1, LY86, LMO4, CD24, SIGLEC6, SAC3D1, H2AZ1, CD83, MELK, MBNL2, ZMYND8, MYL12A, GRAP2, NANS, GALC, RABAC1, RRM2, BEX3, LBH, ALS2, COX6A1, CENPH, HLA-C, RPL37A, AFF3, PARP8, RPL34, EVL, RPL37, RHOC, LGALS1, RPS6, SPDL1, PALM2AKAP2, EIF2AK4, P2RX5, EEF1G, CTSW, GATA2, HLA-E, PSAP, TESPA1, TIMM8B, HERPUD1, RPL36A, SLFN5, SKAP1, HSP90B1, SOCS3, CDT1, MIF, CDC20, TOP2A, STK17A, DBI, ITPR1, RPL30, H2AZ2, RPS3, H3C2, FYN, NDUFA1, EAF2, DDX5, FANCI, ORAI2, HLA-DMB, PARPBP, HINT1, FCMR, CD48, CDCA5, RPS25, RESF1, NCOA4, ZFP36L2, IL7R, LIF, RPLP0, PRKD3, RPS3A, RPS19, REL, HLTF, GNG7, C21orf58, EZR, CAPG, DTYMK, BSCL2, CD74, IDS, TENT5A, TYMS, GFAP, SEC11C, GIMAP4, CHST15, CD3G, PRKCB, RPS9, KIF11, SGO2, S100A6, FAM107B, CCDC88A, DEPDC1B, NUSAP1, KDELR1, CDCA7, ARHGAP18, AURKB, CAV1, TXNDC15, ATP5MF, ANXA11, LYN, FAM111B, PROM1, CASP10, CDK1, HSPA8, HMGN2, SLC38A1, KIF18A, BUB1, ITGA6, CD52, SKA2, MAN1A1, RPS16, HMGB2, CD180, SGO1, CALB2, RHBDD2, ORC6, CHMP2A, CENPU, EIF2AK3, NFIA, LAPTM4A, SH3BGRL3, HMMR, ELL2, RPS20, HDLBP, RPL21
Column: 13578_2024_1218_MOESM8_ESM.xlsx-Table_S4-Unnamed_11

Paper: PMC10956315
